Paper: PMC3958852
Gene lists read by software from the paper's tables and supplementary files (Rummagene). Names were converted to human gene symbols, whatever the organism studied; row order is not kept.

Column: ijms-15-02305.nxml--Abbreviation
Caption: Porphyridium sp. also exist in other red algae, green algae, diatoms, yeasts, and mammals (**Table 4**)  Existence of homological protein sequences involved in N-glycosylation of different organisms by searching for the similarity level to the sequences of ortholog proteins in Porphyridium spGaldieria sulphurariaDPM1ALG7ALG13ALG14ALG1ALG2ALG11RFT1ALG3ALG9ALG12ALG6ALG8ALG10ALG5OST-STT3GCS1GANABER-ManIUGGTCALNEXCALRET
Genes (21): ALG1 GANAB RPN2 ALG9 MOGS DPM1 ALG14 ALG10 ALG11 DOLK ALG5 ALG6 ALG2 ALG8 ALG3 ALG13 RPN1 DPAGT1 WBP1 ALG12 RFT1

Column: ijms-15-02305.nxml--N
Genes (17): GANAB ALG9 MOGS ALG8 ALG5 ALG10 DPAGT1 ALG14 ALG11 ALG1 RFT1 ALG6 ALG3 ALG2 DPM1 ALG13 ALG12
